Paper: PMC7991587
Source: Rummagene, which extracts columns of genes from supplementary tables. Genes are given as human symbols even where the study used another organism, and not in the table's order.

Column: Table_1.xlsx-Sheet1-Gene
Caption: WT/ΔnanA >1 or <1 between WT SPN- and ΔnanA-infected Sig-5/THP-1 cells was shown in **Table S1**  Differentially expressed genes between WT SPN- and ΔnanA mutant-infected Sig-5/THP-1 cells  Click here for additional data file
Genes (339): ABCF1 ABL1 ADA AHR ALAS1 APP ARG2 ARHGDIB ATG10 ATG12 ATG16L1 ATG5 ATG7 B2M BATF BATF3 BAX BCAP31 BCL10 BCL2 BCL2L11 BCL3 BCL6 BID BST1 BST2 BTK C1QBP C3 C5 C6 CAMP CARD9 CASP1 CASP2 CASP3 CASP8 CCL2 CCL20 CCL22 CCL3 CCL4 CCL5 CCND3 CCR1 CCR2 CCR7 CCRL2 CD164 CD19 CD1D CD24 CD244 CD276 CD36 CD4 CD40 CD44 CD46 CD48 CD53 CD55 CD58 CD59 CD70 CD74 CD79A CD80 CD81 CD82 CD83 CD86 CD9 CD99 CDKN1A CEACAM6 CEBPB CFB CFD CFP CHUK CISH CLEC5A CLEC7A CRADD CSF1 CSF2RB CSF3R CTNNB1 CTSC CTSG CTSS CUL9 CX3CR1 CXCL1 CXCL10 CXCL11 CXCL2 CXCL8 CXCR2 CXCR3 CXCR4 CYBB EEF1G EGR1 EGR2 ELP1 ENTPD1 ETS1 FADD FCAR FCER1G FCGR2A FCGRT FKBP5 G6PD GAPDH GBP5 GFI1 GNLY GP1BB GPI GPR183 GUSB HAMP HLA-A HLA-B HLA-C HLA-DMA HLA-DOB HLA-DRA HPRT1 HRAS ICAM1 ICAM2 ICAM3 ICAM4 ICAM5 ICOS ICOSLG IFI16 IFI35 IFIH1 IFIT2 IFITM1 IFNAR1 IFNAR2 IFNGR1 IGF2R IKBKB IKBKE IKBKG IKZF1 IKZF2 IL10RA IL11RA IL12A IL13RA1 IL16 IL18 IL18R1 IL18RAP IL1A IL1B IL1RAP IL1RN IL23A IL2RG IL32 IL4R IL6R IL6ST ILF3 IRAK1 IRAK2 IRAK3 IRAK4 IRF1 IRF3 IRF5 IRF7 IRF8 ITGA4 ITGA5 ITGA6 ITGAE ITGAL ITGAM ITGAX ITGB1 ITGB2 JAK1 JAK2 KIR3DL2 KLRF1 KLRG2 LAIR1 LAMP3 LCP2 LEF1 LGALS3 LIF LILRA2 LILRA3 LILRB2 LITAF LTA LTB4R LTB4R2 LTBR MALT1 MAP4K1 MAP4K2 MAP4K4 MAPK1 MAPK11 MAPK14 MAPKAPK2 MBP MCL1 MIF MR1 MUC1 MX1 MYD88 NCAM1 NCF4 NFATC1 NFATC2 NFATC3 NFIL3 NFKB1 NFKB2 NFKBIA NFKBIZ NLRP3 NOD1 NOD2 NOTCH1 NOTCH2 NT5E OAZ1 PDCD2 PECAM1 PLAU PLAUR PML POLR1B POLR1G POLR2A POU2F2 PPARG PPIA PRDM1 PRKCD PSMB10 PSMB5 PSMB7 PSMB8 PSMB9 PSMC2 PSMD7 PTGER4 PTGS2 PTK2 PTPN2 PTPN22 PTPN6 PYCARD RAF1 RELA RELB RPL19 RTRAF RUNX1 S100A8 S100A9 SDHA SERPING1 SKI SLAMF7 SLC2A1 SMAD3 SMAD5 SOCS1 SOCS3 SPP1 SRC STAT1 STAT2 STAT3 STAT5A STAT5B STAT6 STING1 SYK TAGAP TAP1 TAP2 TAPBP TBK1 TBP TCF4 TFRC TGFB1 TGFBI TGFBR1 TGFBR2 TICAM1 TLR1 TLR2 TLR3 TLR4 TLR9 TNF TNFAIP3 TNFAIP6 TNFRSF10C TNFRSF13C TNFRSF14 TNFRSF1B TNFRSF8 TNFRSF9 TNFSF10 TNFSF13B TOLLIP TP53 TRAF1 TRAF2 TRAF3 TRAF4 TRAF6 TUBB TYK2 UBE2L3 XBP1 XCR1 ZBTB16 ZEB1
